Paper: PMC9677133
Gene lists read by software from the paper's tables and supplementary files (Rummagene). Names were converted to human gene symbols, whatever the organism studied; row order is not kept.

Column: mmc1.docx-0-Locus
Caption: Supplementary Material
Genes (14): AKAP13 ATP11A DEPTOR DPP9 DSP FAM13A HECTD2 IVD KIF15 MAD1L1 MUC5B RTEL1 SPDL1 TERT
